Paper: PMC8199308
Gene lists read by software from the paper's tables and supplementary files (Rummagene). Names were converted to human gene symbols, whatever the organism studied; row order is not kept.

Column: cancers-13-02705.nxml--Genes
Caption: other members, which implied that CALD1 played a critical role in the CI model (**Table 1**)  Univariate Cox analysis based on genes of genes encoding calmodulin-dependent proteinsCALM1CALM2CALM3CALML3CALML4CALML5CALML6CALD1
Genes (8): CALML4, CALD1, CALML5, CALM2, CALML6, CALM1, CALM3, CALML3
